Gene lists read by software from the paper's tables and supplementary files (Rummagene). Names were converted to human gene symbols, whatever the organism studied; row order is not kept.

Genes (5): CD82, CRYBG1, DENND2B, MMP11, SDCBP
Column: 592_2021_Article_1793.nxml--Unnamed_0
Caption: The tested Stevia chemotypes showed significant differences in terms of phytochemical composition (Table 1). ST**2**  Concentration of the main SVglys identified in leaf extracts of the six stevia chemotypesST1ST2ST3ST4ST5ST6One-way ANOVA

Paper: PMC8758658
